Paper: PMC3409181
Source: Rummagene, which extracts columns of genes from supplementary tables. Genes are given as human symbols even where the study used another organism, and not in the table's order.

Column: pone.0042276.pdf-1-Unnamed_0
Genes (7): SIRT1, SIRT2, SIRT3, SIRT4, SIRT5, SIRT6, SIRT7
